Gene lists read by software from the paper's tables and supplementary files (Rummagene). Names were converted to human gene symbols, whatever the organism studied; row order is not kept.

Genes (6): NOS2 IL6 CD274 AIM2 IL27 IL18
Column: 12964_2025_2578_MOESM2_ESM.docx-2-Gene

Paper: PMC12817491
